Paper: PMC12678762
Gene lists read by software from the paper's tables and supplementary files (Rummagene). Names were converted to human gene symbols, whatever the organism studied; row order is not kept.

Column: 41523_2025_855_MOESM1_ESM.pdf-1-Gene_name
Genes (14): CSF1, CD80, MYC, GAPDH, HLA-DRA, IL6, CD24, IL10, CCL5, MRC1, CSF2, CD274, CD163, CD47
